Source: Rummagene, which extracts columns of genes from supplementary tables. Genes are given as human symbols even where the study used another organism, and not in the table's order.

Genes (987): LARP1, LRRC59, NUP155, ELOC, RPS19, RDH14, PRPF6, EIF3E, COA3, MIOS, CAND1, SPC24, MRPS30, PSMA6, DDX5, SLC27A4, NASP, STOML2, SYNE2, GCN1, SPTBN2, ATP5F1C, UCHL5, RPS15, HMOX2, XRCC6, MLST8, TUBB6, RPL29, HELLS, SRSF3, RAB13, SCAMP1, SPCS2, FAF2, TUBA1C, NDUFA10, SLC3A2, ARID1A, SEC23B, DDB1, RPS16, OLFML3, NOP58, CUL2, CUL3, SDHA, ECPAS, CSTF1, TRABD, AFG3L2, TRMT112, DNAJA2, ATP5MG, IPO5, HSPBP1, KARS1, ENO3, RPS7, KPNA2, TELO2, PRPF3, ETFA, SNRNP200, PAICS, RPS10, CANX, TNRC6B, RAB7A, YWHAZ, MOB4, RPN2, BCLAF1, SUGT1, TIMM17A, DDX20, RCN2, TSPO, UMPS, ATP1B3, SRP72, TP53, NAP1L1, TPR, SMARCC1, MON2, SMARCC2, AIP, HDAC2, SLC25A3, TARS2, SNX2, RAP1A, SRP9, EIF3M, KPNB1, IGF2R, GLO1, MOCS3, RFC1, ATIC, TUFM, FAR1, TCERG1, EIF2B4, RPL35, DDOST, RPL13, PSMD3, COG6, PSMC6, DHCR7, HNRNPA2B1, IPO8, RBBP7, PDXDC1, ATP5IF1, EIF3I, SLC16A1, LARS1, RPS28, CKB, EPPK1, RACK1, CCNB1, OSBPL9, PPM1H, SGTA, ILF3, EIF4G1, TECR, EDC4, REEP5, YME1L1, GEMIN5, PPP5C, EXOC6, FASN, MTA2, IARS1, RNF40, RPS5, NDUFAF4, RPL7, RPL31, RPL15, EIF2B5, TMEM115, SFXN4, RPL36, RAB5A, ANKRD17, CS, MSH2, RPL35A, SAE1, PREB, NDC1, MBNL1, ZW10, LGALS3BP, DNM2, RFC4, ATP5F1B, ARFIP1, ATXN2L, ADGRL2, NUP153, FXR1, MCM7, RAB21, RAB1A, LANCL1, STX7, RPS3A, PREP, COX7A2, NUCLEOLIN, PPIA, DYNC1H1, SRP68, DNAH1, LETM1, CAD, FASTKD4, CCT4, ARFGAP1, BAX, AIMP2, EMC2, TMPO, CCT6A, ASNS, TNRC6A, ERP29, UNC45A, PRPF4, GRN, MAT2A, USP9X, SLC25A19, SEH1L, DHX15, UGGT1, RPAP1, ALDH3A2, RPL24, TOMM40, PRKDC, RRBP1, CDC42EP1, SRM, CCT7, RRP1B, SPTLC2, MCU, COXFA4, CLTA, UBR4, ATP5PD, EWSR1, STRN3, TRIP13, CD99, AHCY, HAT1, SLC25A13, RPL19, MTHFD2, LRBA, PRPF19, GAPVD1, ATP5F1D, AGPS, RPL7A, HSP90AA1, SMARCD2, EIF2B3, SCAMP2, UBAP2L, VIM, RPS9, P4HB, TPD52L2, VPS52, TPM3, TIMM50, UBTF, SEC62, SLC25A6, SGPL1, VAPA, SCAMP4, XXYLT1, COX5B, HSDL1, AGK, NDUFS7, CUX1, FARSA, PSMC3, SLC25A11, VDAC3, RPL23A, TTC27, SERBP1, NCAPD3, HSP90AB1, DNAJA1, LMF2, TBCA, DNAH8, PPP2R2A, APRT, PSMD14, TUBB2B, RAN, DDX39B, RPS20, DPYSL3, PRC1, ATP5F1A, KIF11, NUP188, SNX9, TXN, LDHB, AGPAT4, HSPA8, UBE3C, NUDC, NDUFA5, VCP, RPS14, XRCC5, SNRPF, TPI1, TOR1AIP1, RPL14, POR, PSMD13, AHNAK, MCM5, PPM1J, ATAD1, HNRNPH3, GPS1, MYCBP, PPM1G, FANCI, GOLGB1, LAS1L, NDUFAF3, CKAP5, PDCD6, SKIC8, AGO2, YWHAE, TFRC, YWHAQ, VARS1, CD44, PSMD6, COPS4, CDC5L, MRPL3, IPO9, DHCR24, ARHGDIA, ABCE1, RAB10, RO60, MORC3, IPO4, NKRF, RCC2, CCT2, NDUFS3, RANBP1, RAB2A, ALG1, PFKL, SLC25A5, WDR18, GMFB, RPSA, VDAC2, PLBD2, RPL10A, HSPH1, CKAP2, PRDX5, HSPA5, PA2G4, SHMT2, COX5A, RPL38, YWHAH, CSTF3, RRP12, CTPS1, AP2S1, UBE2C, NUMA1, CUL4B, BCAP31, VCL, ATP2A2, UBR2, DEGS1, USP7, HACD3, RAB14, PNN, TBL2, TCP1, RPS2, AKAP12, HSPA4, SKP1, PGAM1, GPATCH4, ACACA, NCDN, ITGB1, PGRMC1, SCFD1, TUBB8, HLA-A, RHOT1, STRAP, SH3GLB2, CSE1L, SF3A1, RFC5, ADAR, RPL13A, ATP5PO, OSBPL3, PDIA3, LAMP1, TIMM44, MTDH, OPA1, EPRS1, BUB3, ACTL6A, DNAJC11, COPS8, MRPL11, PLK1, DDX21, CNOT1, RPL30, XPO1, ATAD3B, RPL22, NOP56, GAPDH, SSR3, PCLO, DDX1, RUVBL2, DPYSL2, COPB1, TNRC6C, PDHA1, SYNJ2BP, RPS6, NNT, LYPLA2, STAT1, LMNB2, AKAP8L, DYNC1LI1, GAK, SCO2, RPL11, SMPD4, MTOR, CDK1, CNOT3, PTBP1, SKIC2, HNRNPH1, BAG4, DLST, YWHAB, ASPH, UQCRB, COX7C, LMAN1, EXOC4, PUF60, GANAB, RPS18, FKBP4, SCAMP3, FARSB, SND1, XPO7, HAX1, RPS13, CEP290, SACM1L, TFG, NME3, HACL2, SLC30A7, SFXN1, NDUFV1, IMPDH2, UBA1, NUP62, FUBP1, BZW2, SEC22B, RPL3, GTF2B, FBL, RPS11, ADRM1, MRPS31, GPD2, HNRNPH2, UQCRC2, CIP2A, ATP5ME, PPM1B, PSMA1, H4C1, DNM1L, RPL9, MCM3, RPS15A, CNBP, TIA1, PHB2, TMEM126A, SNU13, HSPA1A, NDUFS2, ACTR3, ELP1, AQR, TAF15, MKI67, GNL3, NID2, XPOT, COX4I1, IQGAP1, SNRPD3, ANKFY1, GIGYF2, TF, GADD45GIP1, CYB5R3, SF1, RPN1, CDC42, TAMM41, ACLY, PGK1, GMPS, DNAJA3, RPS8, NUP85, ARL1, DENND2B, TMED9, RUSC2, ABCC4, PDCD6IP, THRAP3, RPLP2, EEF2, MTFP1, LTN1, YIPF5, FAM168A, STIP1, RPL4, PPHLN1, TCOF1, FLNA, PHB1, RAB35, EXOC8, AAAS, NDUFB5, IMMT, GLMN, TUBB, CCT8, RPS3, RPL32, KTN1, AKAP8, UBA5, LUC7L3, PLS3, ACO2, PFKP, RPL12, TANC2, PRPF40A, TRAPPC3, SPTLC1, RPS12, ANAPC7, PKP3, RAB1B, SMC3, VPS18, NCAPD2, EIF3A, PSMC2, UQCRC1, CALM1, PSMC1, RIF1, ILF2, IRS4, SH3GLB1, PKM, SLC25A12, VDAC1, CUL5, ADSS2, NUP88, IDH2, RPL34, YTHDF2, HOOK3, POLE3, EFTUD2, TSPYL1, ZC3HAV1, SUN1, HADHB, TMED7, XAB2, SLC25A24, CCDC47, RPL27, EIF4G2, RAB5B, NCLN, MDN1, EEF1D, PGD, TRIP11, NUP214, EXOSC4, PSMB5, FUS, SDHB, PSME3, NCAPG2, MRPL47, NAPA, NSF, LMNB1, ESYT1, GNB2, HSD17B12, PSMD11, NDUFAF2, ETFB, LDHA, USP10, STT3A, SF3A3, NDUFB10, COPE, TRIM21, DPM3, PELO, PRDX3, TUBGCP2, RAB8B, SRPRA, RBM26, SEC63, SLFN11, ARMC6, CHP1, PCMT1, RPL6, HADHA, GEMIN4, GTF3C3, NUP205, DSTN, SMC1A, SF3B3, MBLAC2, EIF3F, C19orf25, RFC2, RPL27A, TSN, FASTKD5, TLN1, MSH6, GART, QKI, RAE1, CPSF6, RALGAPA1, NSUN2, DPM1, LUC7L2, RPL8, CPSF1, SF3B1, CELF1, MATR3, SLC38A2, SRRM2, PEF1, DHRS7, PEX11B, RPL21, SNRNP70, HDLBP, U2SURP, COPZ1, FUBP3, TMX1, YAE1, SPART, TKT, RPS24, PRRC2C, PRKAR2A, ARAF, PPP2R5E, PSMD1, GNL2, ATP6V1H, RDH11, PSMD7, DHX9, RAD50, NONO, HNRNPD, COPB2, DCTPP1, MRPL18, RPS29, NSDHL, COX6C, TARDBP, EIF6, SLC25A1, EIF3B, COQ8B, MAGT1, TMEM38B, EIF3D, AP3D1, CSTF2T, SCCPDH, COQ8A, DHTKD1, LRPPRC, PSMC5, PSMA5, CNP, FBXO3, MRPS9, TTC4, EIF3L, SMC2, DCTN2, CLTC, HCCS, NUBP2, NEK9, PRDX2, HSPA9, DNAJB11, MRPL12, SCYL1, PSMD9, NDUFA9, MYH9, ZNF207, MFF, RAB8A, CDKAL1, NCAPH, TRAP1, CALR, ANAPC1, MAGED2, PCBP1, SMN1, ALDOA, PPT1, RPL5, MTCH2, BOLA2, NOP9, SYNCRIP, COG5, IPO13, PRDX1, LRRK2, PPP2R1A, HNRNPC, DDX46, PHGDH, PSMC4, IPO7, BSG, DRG1, TIMM29, HNRNPUL1, RPL18A, NCAPG, TRIM28, AGO3, NPM1, MRPS7, GOLIM4, SLC2A1, HSP90B1, SRP14, CCT3, STUB1, PSMD12, ENO1, EIF2B2, ACACB, PSMD2, BAG2, LMAN2, RBM25, C12orf57, ARCN1, SPAG9, CCT5, COX6B1, PSMB4, RABL3, RPL23, ITGB6, POLR2B, RANBP2, ARFIP2, GTF2I, SSR4, TNPO3, RPL18, SEC16A, SMARCE1, C1QBP, PGAM5, MTHFD1, NBEAL1, LBR, RAB5C, ZNF225, SEC23A, AHSA1, RPS23, SLC25A22, SEC13, HK2, PELP1, GNAI3, HSD17B4, CKAP4, OCIAD1, KHSRP, SEC31A, RTCB, RTN4, NUP210, ZMPSTE24, SPTBN1, NUP54, HNRNPM, RBM14, RNF20, CDC23, PRMT5, CBX3, XRN2, ACTR2, DARS1, NTPCR, TTN, RAF1, MTX2, STRN, EEF1G, ATP2C1, IRAK1, SLC25A10, ERP44, SRPRB, PRPF8, RAVER1, GTF3C4, MAP7D1, RPL28, SURF4, NDUFS8, HNRNPL, RCN1, HNRNPK, EMD, HSPD1, SMC4, SLIRP, NUP160, PSMD4, RBM39, SMARCA4, NSD1, SMARCB1, EEF1B2, ERH, DSP, MCM6, KIF5B, HNRNPU, PLIN3, LMNA, ATAD3A, UPF1, EMC7, PARP1, CFL1, S100A11, ATP5PF, SLC1A5, TMED10, NUP93, RANGAP1, UFL1, CHTOP, RMDN3, PLEC, TIMM17B, SON, XPO5, HSDL2, RTRAF, MIA3, GNB1, PSME1, ATP6V1A, RHOA, RFC3, IKBIP, PSMA4, RUVBL1, HNRNPF, PTPN1, FDFT1, SF3B2, PDIA6, TPP2, PCNA, PARK7, RPS25, COPA, TFAM, NAT10, MYL6, COPG1, MICOS13, TMEM11, ACSL3, COMT, NDUFB4, CARM1, LPCAT1, USO1, HNRNPR, HECTD1, USP5, ATP5MK, ATP1A1, HUWE1, DPY30, MYBBP1A, SFPQ, FKBP8, PABPC4, CHCHD3, BRAT1, SEC23IP, RPL17, ENY2, EXOC5, DDX17, PRAF2, VAC14, RPL10, CISD2, DNAJC7, VAPB, TBC1D15, UQCRH, NUP133, AGTPBP1, CSTF2, RARS1, ARPC4, ATP13A1, STX5, DNAAF5, PUM1, ABCD3, NEFM, DDRGK1, YWHAG, AIMP1, SYNE1, TNPO1, YLPM1
Column: elife-50416-supp3.xlsx-HA_PPM1H_11TMT_IP-List_of_proteins_identified_from_11plex_TMT_HA-PPM1H-D288A_LRRK2-R1441G_Wt-PPM1H_LRRK2_R1441G_HA_Empty
Caption: in blue with their gene names. The list of protein groups is included in **Supplementary file 3**  The list of protein groups identified in the PPM1H substrate trapping mutant experiment (Figure 9B)

Genes (309): DUSP8, MTMR8, PPM1B, PTPRN, PUDP, PPP2R5B, NT5C1B, DLG1, PON1, PXYLP1, INPP5B, PPP1R3A, PPFIA1, SCP2, PGAM2, PTPRN2, CDKN3, PPP2R2B, CILP, HDDC2, SYNJ1, HDHD2, TPTE, NUDT10, SSH3, PPP1R12C, PTPRB, PPP2R3B, PON2, NUDT3, PLPP4, TPTE2, G6PC3, PTPRE, PPP1CB, DUSP11, INPP5J, PTP4A3, DUSP6, PPP3CA, DUSP22, PPP1R7, INPP4A, PGAM5, CTDSPL2, DUSP10, NT5DC1, PNKP, SYNJ2, PHLPP1, PTPRU, PIP4P2, MTMR10, DUSP21, PTPRJ, DUSP19, NT5C3A, ACP4, PPP1R13B, PTEN, PLPPR5, PPP2R2D, PTPN14, PPP2R5D, PTPRM, IMPA2, PLPPR4, HACD1, PTPN13, ENPP7, NUDT9, PPP1R12B, NUDT4, IMPA1, SIRPA, PPP1R16B, PPP3R2, EYA2, PTPRA, NT5M, SBF2, PFKFB3, PPP5C, TNS2, PPP2R2C, PPP1CA, PTPN9, INPP5D, PPM1J, PPP2R5E, CTDP1, DUSP29, PTPN7, PLPP2, SSH2, PTPRD, PTPRR, DUSP12, PTPN6, NT5E, PPP1R1B, ACP7, INPP5E, NUDT2, DUSP5, PPP1R2, BPNT1, NUDT5, PPP2CA, PPP4C, DUSP3, PTPRG, SGPP1, PTPRT, PHOSPHO1, NT5C1A, PPP1R1A, PTPRZ1, MTMR14, VPS29, NT5DC4, DLGAP5, MTMR1, DUSP7, PPP2R2A, CDC14B, ALPL, NT5C, ACP6, DUSP23, THTPA, WBP11, RPAP2, DUSP9, PPP4R1, PTPN23, FBP1, INPP4B, PLPP1, PPP3CC, PTPN3, LHPP, PGAM1, PPEF2, ITPA, INPPL1, MTMR9, PPP2R1B, ACP5, GAK, PTPN21, LCK, MTMR7, PPM1E, PPP2CB, SET, CDC25C, NUDT14, PPP3R1, UBASH3A, CDC25B, DUSP14, SSU72, PTPDC1, LPIN2, PTPRH, MTMR11, PTPN12, PPFIA2, DNAJC6, MTMR12, PPP1R3D, DUSP28, INPP5F, PPFIA3, PPA2, MINPP1, PLPP5, MTMR6, PIP4P1, BPGM, EYA4, TIGAR, EYA1, PDP1, NANP, EYA3, PPM1L, FIG4, UBLCP1, ALPP, PPP1R14B, PPM1D, HDHD5, PTPN20, EPHX2, PPIP5K1, PGP, PTPMT1, PTPRQ, PPM1M, ALPI, LPIN1, ILKAP, PPTC7, PPP1CC, MTMR2, LPIN3, SSH1, DUSP18, PPP2R5A, NT5C2, PPFIA4, INPP5A, PFKFB2, HACD2, G6PC2, BPNT2, PTPN5, RNGTT, FBP2, SBF1, NT5C3B, PPM1F, PPP6C, PTPA, PPP1R3C, PTPRK, PPIP5K2, DUSP15, PPA1, HDHD3, PMM2, PPP1R1C, STYXL1, NT5DC3, PPM1K, PGAM4, PTPRF, DUSP16, PALD1, TNS1, PPP1R15B, ENOPH1, NUDT11, OCRL, NT5DC2, PPM1N, TAB1, PTPN18, PHOSPHO2, ACP3, PP2D1, TIMM50, DOT1L, PFKFB1, PTPN22, PTPN2, INPP1, PPP3CB, PTPN1, TNS3, CDC14A, ACP2, SGPP2, PPP2R1A, PPM1A, UBASH3B, MTM1, PPP2R3A, PTPN4, DUSP26, PHLPP2, NUDT1, PTPN11, CDC25A, STYX, PLPP3, NUDT12, SEC16A, G6PC1, PTP4A2, MDP1, SACM1L, PTPRC, PPM1G, DUSP4, MTMR3, MTMR4, PLPPR3, PPFIBP2, PPP1R8, PDP2, PPP1R12A, NUDT15, PTP4A1, PTPRS, DOLPP1, PFKFB4, IGBP1, PMM1, DUSP1, PLPPR2, SAMHD1, DUSP2, PSPH, PPEF1, PPM1H, PTPRO
Column: elife-50416-supp1.xlsx-Screens_Data-Gene_Symbol
Caption: nucleoside-diphosphate-linked moiety-X phosphatases and 7 carbohydrate phosphatases as well as 56 characterized regulatory subunits (**Supplementary file 1**)  Numerical data of the pRab10/Total Rab10 ratios relative to scrambled siRNA control from Screens 1, 2 and 3 (experiments shown in Figure 2).The list of all siRNA targets and the sequences of all siRNA oligonucleotides are also included

Genes (311): MTMR7, SSH1, DUSP4, PTPN5, SSH2, LPIN3, PPP4C, G6PC2, PTPN2, RNGTT, PPP1R16B, PTPRZ1, DUSP14, PPP1R13B, PLPP3, PTPRJ, PTPRN, PTPRE, PGAM4, PPP2CB, BPNT2, CILP, PUDP, PPP1R12B, MINPP1, NUDT3, PPP1R12C, OCRL, PGAM5, ACP5, EPHX2, DUSP16, CDC25A, PPP1R15B, PHLPP1, HACD1, PPP2R5A, PPEF2, SGPP2, PPP1CA, NUDT11, ALPI, SSU72, CDC25B, NT5DC1, LCK, PALD1, IMPA1, PPFIA4, NUDT4, MTMR3, PHLPP2, NUDT14, MTMR8, INPP4A, DLGAP5, PPP1R3D, PPFIA3, ACP7, CTDNEP1, DUSP22, WBP11, RAB10, FBP2, TNS3, ALPL, TNS1, PPP2R5B, PPM1B, VPS29, NT5C3B, INPP5E, PPP1R3A, PPP2R2A, PLPP6, INPP5D, TPTE2, DUSP11, SIRPA, PPM1G, PPP2R1B, DUSP7, SYNJ2, MTMR2, INPP4B, PLPPR5, THTPA, ITPA, NUDT12, ALPP, SBF2, IMPA2, PTPN3, DUSP10, PPM1A, IGBP1, DUSP5, ENOPH1, PPFIA1, DNAJC6, PIP4P2, PTPRO, DUSP21, PHOSPHO1, PPM1J, SYNJ1, STYXL1, PPA2, INPP5J, PPP2R5D, NT5C3A, NT5DC3, BPGM, PTPRA, NT5C1B, NT5DC2, INPP1, LPIN1, CTDSPL2, SET, PPP2R3B, SBF1, PHOSPHO2, PTPRG, PTPN6, PTPRN2, DUSP18, PFKFB1, DUSP3, EPM2A, PLPPR4, CDC14B, MTM1, MDP1, PTPN11, PPP1CB, PTP4A1, PLPPR2, PHPT1, NT5E, SEC16A, PTPMT1, PON2, PTP4A2, DUSP8, PTPN13, PPP1R8, DOT1L, NUDT5, DUSP2, LPIN2, PPP2R2C, UBASH3A, ACP2, PON1, PTEN, PPM1H, HACD2, PPIP5K2, PPP6C, PTPN21, PPP3CA, PPFIBP2, PPP2R2B, SGPP1, PTPN7, EYA1, PLPPR3, MTMR1, EYA4, PPP2CA, MTMR11, DUSP9, PTPN9, CTDSPL, PPP1R3C, PPP2R5E, PPP3CC, PPP3R1, PLPP4, FBP1, PTPN12, SAMHD1, DUSP15, INPP5B, CDKN3, PLPP5, MTMR10, MTMR4, PPA1, PFKFB4, BPNT1, SACM1L, PTP4A3, ACP1, PTPRC, PPM1N, PPP1R12A, MTMR12, NT5C2, PTPA, PPP1R1C, PPEF1, PGAM2, DOLPP1, PDP1, MTMR6, TIMM50, ALPG, PTPRU, PSPH, NANP, TNS2, PTPDC1, PPFIA2, G6PC3, TIGAR, PTPRF, GAK, PPP1R14B, LRRK2, STYX, DUSP1, PTPRB, PLPP2, HDHD5, PPP1R1A, PPM1D, PTPRH, INPP5F, NT5C, DUSP28, DUSP26, DUSP6, NT5M, PTPN23, PPP1R1B, EYA2, PPP2R2D, ACP6, PTPN14, FIG4, PTPN4, PPP2R3A, PPP1R7, DUSP12, DUSP23, NUDT10, NUDT2, PPM1E, MTMR9, INPPL1, PTPN18, PTPRR, NT5DC4, DUSP19, ACP3, SSH3, PGAM1, INPP5A, EYA3, CDC14A, ILKAP, TPTE, HDDC2, CTDP1, PPP5C, PPM1L, NUDT15, HDHD3, DLG1, PTPRK, ENPP7, PTPRQ, CTDSP1, CDC25C, G6PC1, PFKFB3, NUDT1, PPP3R2, PPTC7, PFKFB2, PTPN1, NT5C1A, LHPP, ACP4, PDP2, NUDT9, PPM1F, PIP4P1, PTPN22, HDHD2, PPP4R1, PMM1, PLPP1, PPP1CC, PGP, PTPRM, PMM2, PPP3CB, TAB1, PPP2R1A, CTDSP2, DUSP29, PNKP, PTPRT, RPAP2, UBASH3B, PTPRS, PPP1R2, PTPRD
Column: elife-50416-supp1.xlsx-siRNA_sequences-Dharmacon_ON-TARGETplus_SMARTpool_siRNA

Paper: PMC6850886
